Source: Rummagene, which extracts columns of genes from supplementary tables. Genes are given as human symbols even where the study used another organism, and not in the table's order.

Genes (18): AP2B1, ARL2BP, BIK, BNIP3L, CCND3, CDK4, CDKN2D, CEP55, CNOT7, EXOSC5, IKZF1, LSM3, MORF4L1, MRFAP1L1, PSMC2, PSMD2, S100A1, SH3GLB2
Column: msystems.01004-24-s0004.xlsx-Table_S2-Unnamed_1

Genes (18): ARL2, BCL2L2, BNIP3, BTG1, CCND2, CDK4, CDK6, EXOSC1, IKZF5, LDLRAP1, LSM2, MORF4L1, MRFAP1, PSMC1, PSMD5, S100P, SH3GLB1, TSG101
Column: msystems.01004-24-s0004.xlsx-Table_S2-Unnamed_3

Genes (121): ACVR1, AKT1, APOD, ARF1, ARSA, ASS1, ATF3, ATP5PO, BAD, BAK1, BDNF, BMP5, BTC, BYSL, CA2, CANX, CASP2, CBLB, CD151, CD34, CD81, CDK2, CEBPG, CENPA, CGA, CKB, CLPTM1, CNN1, COPB1, DDIT3, DEFA3, DLX4, DR1, DUT, EMD, ERBB3, ETF1, FABP4, FABP7, FANCA, FAS, FEN1, FKBP3, GADD45A, GALK1, GCDH, GP1BA, GPD2, GPR18, GRB2, GRIK2, GTF2F1, H1-2, HBA1, HCLS1, HDAC1, HIF1A, HLA-DMB, IFIT1, IGF2, INPP1, ITPA, ITPK1, JUNB, LAMP2, LCP2, LMNA, LSM3, LUM, MAD2L1, MAFG, MAOB, MCM2, MNAT1, MOBP, NAT2, NCBP1, NDP, NF2, NFIB, NKX2-5, NONO, NR3C1, NUDT2, ORC2, OSM, PBX2, PDE4D, PDE9A, PDGFRA, PDHB, PEX14, PEX19, PMCH, PPP3CA, PPP6C, PROS1, PSMD12, PSMD4, PSMD5, RAB3B, RAC1, RBM3, RCC1, RFX3, RGR, RHOA, RHOC, RIPK2, RXRB, SCARB1, SERPINB3, SHMT2, SKP1, SLC25A6, SLC6A1, SMAD1, SMAD4, TP53, VEGFD, XIAP
Column: msystems.01004-24-s0007.xlsx-Table_S5-Unnamed_4

Genes (134): ABCF3, ARFIP2, ARHGAP1, ARHGEF15, ARL6IP6, ARMC1, ATAD2, BATF, BCL2L1, BEST1, BOC, BTRC, C3orf38, CASP3, CASP7, CASP9, CGB5, CKS1B, CLEC2D, CRADD, CRIPT, CSGALNACT2, CTCF, CWF19L1, CXCL11, DBN1, DCP1A, DCTN6, DDIT3, DNAJA1, DRAP1, EIF3E, FAAP24, FANCC, FANCG, FOS, GCG, GINS3, GMPPA, GRAP2, GRB2, GTF2F2, HBB, HBZ, HGS, HNRNPLL, HPCAL4, HSP90AA1, IGFBP4, KHDC4, KLHL6, L3MBTL2, LAT, LMBR1L, LMNB1, LSM2, LSM3, MAD1L1, MCCC1, MCM10, MCM3, MCM5, MCMBP, MIIP, MRPS25, MUC7, NCBP2, NCK1, NDFIP1, NECTIN2, NFE2L1, NOD1, NPC2, NPDC1, NQO2, NRG1, NTF4, NUDT4B, NUP62CL, ORC4, PCNA, PDPK1, PEX11B, PEX16, PEX19, PEX3, PGAP2, PHF21B, PLXNA4, PPIL3, PPP3R1, PRRC2B, PSEN2, PTPRS, RAB3IP, RACK1, RAD23A, RAN, RB1, REM2, RIC3, RTL10, SALL2, SEMA4G, SF3A1, SKP2, SLC22A15, SLC35G2, SLC39A14, SMAD4, SNX21, STAC3, STK25, STX5, SYCE1, TIRAP, TM4SF4, TP53, TSTD2, UBE2G2, UBE2I, UBLCP1, UGGT2, VAV1, VILL, WDR41, WDR62, ZBTB16, ZBTB25, ZC3HC1, ZCCHC9, ZNF213, ZNF350, ZNF688
Column: msystems.01004-24-s0007.xlsx-Table_S5-Unnamed_6

Paper: PMC11651115
